Gene lists read by software from the paper's tables and supplementary files (Rummagene). Names were converted to human gene symbols, whatever the organism studied; row order is not kept.

Genes (378): AHR, APEX1, AR, ARNT, ATF1, ATF2, ATF3, ATF4, ATF5, ATF6, ATOH1, BACH1, BARX2, BCL3, BCL6, BHLHE40, BHLHE41, BLVRA, BMAL1, BMP7, BRCA1, CBFB, CDCA7L, CDX1, CDX2, CEBPA, CEBPB, CEBPD, CEBPZ, CIITA, CNBP, CREB1, CREM, CRTC1, CRX, CTCF, CTNNB1, CUX1, DLX5, DND1, E2F1, E2F2, E2F4, E2F5, EBF1, EGR1, EGR2, EHF, ELF1, ELF2, ELF3, ELF4, ELK1, ELK3, ELK4, ENO1, EP300, EPAS1, ERF, ERG, ESR1, ESR2, ESRRA, ETS1, ETS2, ETV4, ETV5, FLI1, FOS, FOSB, FOSL1, FOSL2, FOXA1, FOXA2, FOXC1, FOXD1, FOXF2, FOXI1, FOXJ2, FOXM1, FOXN2, FOXO1, FOXO3, FOXO4, FOXP1, FOXP3, FUBP1, FUS, GABPA, GABPB1, GATA1, GATA2, GATA3, GATA4, GATA6, GBX2, GCM1, GFI1, GFI1B, GLI1, GLI2, GLI3, GTF2I, GTF2IRD1, GTF3A, HDAC1, HES1, HHEX, HIF1A, HINFP, HIVEP1, HIVEP2, HLF, HLTF, HMGA1, HMGA2, HMGB2, HNF1A, HNF1B, HNF4A, HNRNPK, HOXA1, HOXA10, HOXA5, HOXA9, HOXB1, HOXB13, HOXB7, HOXC13, HOXD10, HOXD13, HOXD9, HSF1, HSF2, ID1, IKZF1, ING1, INSM1, IRF1, IRF2, IRF3, IRF4, IRF7, IRF8, JUN, JUNB, JUND, KCNIP3, KLF1, KLF11, KLF12, KLF13, KLF15, KLF2, KLF3, KLF4, KLF5, KLF6, LEF1, LHX4, LITAF, LMX1B, LRPPRC, MAF, MAFG, MAX, MAZ, MECOM, MEF2A, MEF2C, MEF2D, MEIS1, MITF, MLXIPL, MMP3, MSTN, MSX1, MSX2, MTF1, MUC1, MYB, MYBL2, MYC, MYCN, MYF5, MYOD1, MZF1, NCOA1, NEUROD1, NF1, NFAT5, NFATC1, NFATC2, NFATC4, NFE2, NFE2L1, NFE2L2, NFIA, NFIB, NFIC, NFIL3, NFIX, NFKB1, NFKB2, NFYA, NFYB, NFYC, NKX2-1, NKX2-5, NKX2-8, NONO, NOTCH1, NR0B1, NR1D1, NR1H4, NR1I2, NR1I3, NR2C1, NR2C2, NR2F1, NR2F2, NR2F6, NR3C1, NR4A1, NR4A2, NR5A1, NR5A2, NRF1, NRL, NSD2, NUCLEOLIN, ONECUT1, ONECUT2, OTX1, PA2G4, PARP1, PAX2, PAX3, PAX4, PAX5, PAX6, PAX8, PDX1, PES1, PFDN5, PGR, PHOX2A, PHOX2B, PITX1, PITX2, PITX3, PLAGL1, PLAGL2, POU1F1, POU2AF1, POU2F1, POU2F2, POU3F1, POU3F2, POU4F1, POU5F1, PPARA, PPARD, PPARG, PRDM1, PRDM2, PROP1, PURA, RAD9A, RARA, RARB, RARG, RBBP8, RBL1, RBMS1, RBPJ, REL, RELA, RELB, REST, RFX1, RORA, RPA1, RPA2, RPA3, RREB1, RUNX1, RUNX2, RUNX3, RXRA, SATB1, SIX1, SLC2A4RG, SMAD1, SMAD2, SMAD3, SMAD4, SMARCA2, SNAI1, SNAI2, SOX10, SOX2, SOX4, SP1, SP2, SP3, SP4, SPDEF, SPI1, SREBF1, SREBF2, SRF, SRY, STAT1, STAT3, STAT4, STAT5A, STAT5B, STAT6, TAL1, TBP, TBPL1, TBX5, TCF3, TCF4, TCF7, TCF7L1, TCF7L2, TEAD1, TEAD4, TFAP2A, TFAP2B, TFAP2C, TFAP2D, TFAP2E, TFAP4, TFCP2, TFDP1, TFDP2, THAP1, THRB, TOPORS, TP53, TP53BP1, TP63, TP73, TWIST1, USF1, USF2, VDR, VEZF1, VSX2, WT1, XPA, XRCC5, XRCC6, YBX1, YY1, ZBTB16, ZBTB17, ZBTB2, ZBTB33, ZBTB7A, ZBTB7B, ZEB1, ZFHX3, ZIC1, ZNF143, ZNF148, ZNF174, ZNF219, ZNF224, ZNF239, ZNF281, ZNF350, ZNF384, ZNF395, ZNF444
Column: 12918_2017_419_MOESM2_ESM.txt--TF
Caption: regulatory network as input. We used a publicly available human TF – gene network [**2**]  Includes an adjacency list of the connected nodes of the TF – gene network. The list includes three columns (“TF”, “gene”, “edge”) where each row indicates an association with the value of “edge” between a TF and a gene. Complexes of TFs are indicated with a separating “.” between their components. (TXT 39 kb)

Genes (1214): ABCA2, ABCA7, ABCB1, ABCB11, ABCB4, ABCB8, ABCC1, ABCC10, ABCC2, ABCC3, ABCG2, ABCG5, ABCG8, ACACB, ACADM, ACAT2, ACE, ACE2, ACLY, ACOX1, ACTA1, ACTA2, ACTB, ACTC1, ACVR2A, ADA, ADAM23, ADH1C, ADH5, ADM, ADORA2A, ADSL, AFP, AGT, AGTR1, AHSG, AIRE, AKR1C2, AKR1C4, AKT1, AKT2, ALAS2, ALB, ALDH1A1, ALDOA, ALDOC, ALMS1, ALOX12, ALOX15, ALOX5, ALOX5AP, ALPI, AMBP, AMH, AMHR2, ANGPT1, ANGPT2, ANGPTL3, ANKRD1, ANPEP, APAF1, APC, APEX1, APH1A, APLN, APOA2, APOA4, APOA5, APOB, APOBEC3G, APOC2, APOC3, APOE, APOH, APOM, APP, AR, ASCL1, ASNS, ASPH, ASS1, ATF2, ATF3, ATF6, ATP1A3, ATP1B1, ATP2A2, ATP2C1, ATP4A, ATP5F1B, ATP6AP2, ATP6V0A4, ATP6V0C, ATP7B, ATXN3, AURKA, AURKB, B2M, B3GAT1, B4GALT1, B4GALT5, BAAT, BACE1, BAK1, BARX1, BAX, BAZ1B, BCAS3, BCL2, BCL2A1, BCL2L1, BCL2L11, BCL3, BCL6, BCO1, BDKRB1, BDNF, BGLAP, BHLHE40, BHLHE41, BID, BIRC5, BIRC7, BLMH, BMAL1, BRCA1, BRCA2, BRD7, BSG, C3, C3AR1, C4A, C4BPA, CAD, CALCA, CAMP, CAPNS1, CASP1, CASP14, CASP2, CASP3, CASP8, CAT, CAV1, CBS, CBX5, CCK, CCL1, CCL11, CCL17, CCL19, CCL2, CCL26, CCL3, CCL4, CCL5, CCN2, CCN5, CCNA2, CCNB1, CCND1, CCND2, CCND3, CCNE1, CCNG2, CCR3, CCR5, CD14, CD151, CD1A, CD1D, CD2, CD226, CD244, CD247, CD274, CD28, CD34, CD36, CD38, CD3E, CD3G, CD40LG, CD44, CD47, CD68, CD82, CD86, CD8A, CD8B, CDC20, CDC25A, CDC6, CDH1, CDH13, CDH2, CDK1, CDK11A, CDK2, CDK4, CDK5R1, CDK6, CDKN1A, CDKN1B, CDKN2A, CDKN2B, CDKN2C, CEACAM1, CEACAM5, CEACAM6, CEBPA, CEBPB, CEBPD, CETP, CFTR, CGA, CGB5, CHEK1, CHEK2, CHI3L1, CHIT1, CHUK, CIITA, CLC, CLDN18, CLDN2, CLDN7, CLTRN, CNTFR, COL10A1, COL11A2, COL1A1, COL1A2, COL2A1, COL4A1, COL4A2, COL5A2, COL5A3, COL7A1, COP1, CP, CR2, CREB1, CREM, CRH, CRHBP, CRMP1, CRP, CSF1, CSF1R, CSF2, CSF2RA, CSF3, CSH1, CSH2, CSNK1A1, CSNK2B, CSTA, CTLA4, CTNNB1, CTSD, CTSK, CX3CL1, CXCL1, CXCL10, CXCL11, CXCL12, CXCL5, CXCL8, CXCL9, CXCR4, CYB5A, CYBA, CYBB, CYC1, CYGB, CYP11B2, CYP17A1, CYP19A1, CYP1A1, CYP1A2, CYP1B1, CYP27A1, CYP27B1, CYP2A13, CYP2B6, CYP2C8, CYP2C9, CYP2D6, CYP2E1, CYP2F1, CYP2J2, CYP46A1, CYP4B1, CYP51A1, CYP7A1, CYP7B1, CYSLTR1, DAB2, DAPK1, DBF4, DBH, DDB2, DDIT3, DDIT4, DDX18, DDX39B, DEK, DFFB, DHFR, DIO1, DIO2, DIRAS3, DKK1, DLC1, DLX3, DMD, DNAJB4, DNASE2, DNMT1, DPAGT1, DUSP1, DUSP4, E2F1, E2F2, E2F4, E2F6, ECE1, EDA, EDF1, EDNRB, EEF1A1, EFNB2, EGFR, EGLN1, EGR1, EGR2, EGR3, EHF, EIF2AK1, EIF2S1, EIF4E, ELF4, ELK1, ELK4, ELN, EMX2, ENG, ENO1, ENO3, EOMES, EPHA2, EPHX1, EPHX2, EPOR, ERBB2, ESCO2, ESR1, ESRRA, ETS1, ETS2, ETV4, EXO1, EZR, F10, F11, F13A1, F2R, F3, F7, F8, F9, FAAH, FABP2, FABP6, FABP7, FANCC, FANCE, FAS, FASLG, FBLN1, FBLN5, FCER1G, FCER2, FCGR1A, FCGR3A, FCGRT, FDFT1, FES, FGA, FGB, FGF1, FGF2, FGFBP1, FGFR2, FGFR4, FGG, FKBP5, FLT1, FMO3, FN1, FOLR1, FOLR3, FOS, FOSL1, FOXA2, FOXC1, FOXD1, FOXE1, FOXL2, FOXM1, FOXO1, FOXO3, FOXP3, FPGS, FURIN, FUS, FXN, FYN, G6PC1, GAA, GADD45A, GADD45B, GAPDH, GAS6, GAST, GATA1, GATA2, GATA3, GATA4, GBP1, GCH1, GCLC, GCLM, GDF15, GDF5, GFAP, GFER, GFI1B, GGT1, GH1, GHR, GHRL, GJA1, GJB1, GLI1, GLS2, GLTP, GNAI2, GNAQ, GNAS, GNRH2, GNRHR, GPC3, GPD2, GPR132, GPR143, GPX2, GPX4, GRAP2, GRPR, GSN, GSS, GSTP1, GUCY1B1, GUCY2C, GYPB, GYPC, GZMB, H2AC17, H2BC11, HAMP, HAND1, HAND2, HAS2, HBA1, HBA2, HBB, HBE1, HBEGF, HBG2, HBZ, HCK, HDAC4, HES1, HESX1, HGF, HHEX, HIF1A, HK1, HK2, HLA-DPB1, HLA-DRA, HLA-DRB1, HLA-G, HMBS, HMGA1, HMGA2, HMGB1, HMGN1, HMOX1, HNF1A, HNF4A, HOXA10, HOXB2, HOXB7, HOXC4, HOXC8, HOXD9, HP, HPGD, HPSE, HRAS, HSD11B2, HSD17B1, HSD17B2, HSD17B7, HSD17B8, HSD3B1, HSD3B2, HSP90AA1, HSP90AB1, HSPA1A, HSPA2, HSPA5, HSPB1, HSPH1, HTR1A, HTT, IBSP, ICAM1, ID1, ID2, ID3, ID4, IDH1, IDO1, IER2, IER3, IER3IP1, IFI16, IFI6, IFIT2, IFITM1, IFITM3, IFNG, IFNGR1, IFNL1, IGF1, IGF1R, IGF2, IGF2R, IGFBP1, IGFBP2, IGFBP3, IGFBP4, IGFBP5, IGFBP6, IGK, IGLL1, IGSF11, IKBKE, IKZF3, IL10, IL11, IL12A, IL12B, IL12RB2, IL13, IL13RA2, IL18, IL19, IL1A, IL1B, IL1RN, IL2, IL21, IL21R, IL2RA, IL2RB, IL2RG, IL3, IL32, IL4, IL4R, IL5, IL6, IL6ST, IL7, ILK, IMPDH2, INPPL1, INSIG2, INSM1, INSR, IRF1, IRF2, IRF4, IRF5, IRF6, IRF7, IRF8, IRF9, IRS2, ISG15, ISG20, ITGA1, ITGA10, ITGA11, ITGA2B, ITGA5, ITGAD, ITGAM, ITGAV, ITGAX, ITGB1, ITGB3, ITGB7, ITGB8, IVL, JAG1, JUN, JUNB, JUP, KAT2B, KCNK5, KDM5B, KISS1, KIT, KLF4, KLF5, KLF9, KLK3, KLK4, KRT1, KRT14, KRT16, KRT18, KRT32, KRT35, KRT37, KRT6B, LAT, LATS2, LBP, LCN2, LCP1, LDHC, LDLR, LEF1, LGALS3, LHCGR, LHX3, LHX9, LIPC, LIPE, LMO2, LOXL4, LPIN1, LPL, LRP1, LRP5, LTB, LTC4S, LUM, LYN, MACROD1, MAFB, MAML1, MAOA, MAOB, MAP1A, MAP3K12, MAP3K5, MAPK8IP1, MAT2A, MAZ, MB, MBP, MC1R, MC2R, MC4R, MDM2, MEF2A, MEF2C, MEFV, MEIS1, MEIS2, MEOX2, MET, MFN2, MFSD2A, MGAT5, MGMT, MGP, MGST1, MIF, MIP, MITF, MLANA, MLH1, MLXIPL, MME, MMP1, MMP13, MMP14, MMP2, MMP26, MMP3, MMP7, MMP9, MS4A2, MSH2, MSLN, MSR1, MST1, MST1R, MT2A, MTAP, MTIF2, MTTP, MUC1, MUC2, MUC4, MUC5AC, MXI1, MYB, MYBL1, MYC, MYCN, MYD88, MYH6, MYH7, MYH9, MYL3, MYOD1, MYOG, NAB2, NAT1, NCAM1, NCF1, NCF2, NCF4, NCOA3, NCOR2, NEUROD1, NEUROD2, NEUROG3, NF1, NFATC1, NFE2, NFKB1, NFKB2, NFKBIA, NFYB, NHERF1, NID1, NKX2-1, NKX2-2, NKX3-1, NOD1, NOLC1, NOP16, NOP2, NOS1, NOS2, NOS3, NOX1, NOXO1, NPHS2, NPM1, NPPA, NPY, NQO1, NQO2, NR0B1, NR0B2, NR1D1, NR1H3, NR1H4, NR1I2, NR1I3, NR2C1, NR2C2, NR3C1, NR3C2, NR4A1, NR4A2, NR4A3, NR5A2, NRCAM, NRP1, NT5E, NTRK1, NTRK2, NTRK3, NTS, ODC1, OGN, OLFM4, OLR1, ONECUT1, OPRM1, OSM, OTX2, OVGP1, P2RX1, P2RX4, PA2G4, PADI2, PADI3, PAICS, PAPSS2, PARG, PARK7, PARP1, PAX2, PAX5, PAX6, PAX7, PBK, PBX1, PCNA, PCSK9, PCYT2, PDE6B, PDGFA, PDGFB, PDGFC, PDPN, PDX1, PEG3, PELO, PENK, PER2, PF4, PFKFB3, PFKM, PGF, PGR, PHOX2A, PHOX2B, PIK3CA, PIM1, PITX3, PKD1, PLA2G4A, PLA2G6, PLA2G7, PLAC1, PLAT, PLAU, PLAUR, PLCG1, PLCL1, PLK1, PLOD1, PMAIP1, PNRC1, POLA1, POLB, POLD1, POMC, POU1F1, POU5F1, PPARA, PPARD, PPARG, PPARGC1A, PPAT, PPBP, PPM1D, PPP2CA, PRDM1, PRDM2, PRDX3, PREPL, PRF1, PRG2, PRKCA, PRKCB, PRKRA, PRL, PRLR, PROCR, PRODH, PROS1, PRSS8, PRTN3, PSEN1, PSEN2, PSENEN, PSMB10, PSMB9, PSMD10, PTCH1, PTEN, PTGDS, PTGES, PTGS2, PTH1R, PTHLH, PTK2, PTMA, PTN, PTP4A1, PTPA, PTPN13, PTPN6, PTPRO, PTTG1, PYCARD, PYGO2, RAB25, RARA, RARB, RARG, RASGRP2, RASSF1, RB1, RBL1, RBL2, RBP3, RBP4, RCAN2, REG1A, REG4, REL, RELA, RELB, RELN, REN, REST, RET, RFC1, RHCE, RHO, RNASE2, ROR1, RORA, RPL10, RPSA, RRM1, RSAD2, RUNX1, RUNX1T1, RUNX2, RUNX3, RXRG, S100A10, S100A2, S100A4, S100A6, S100A9, S100G, S100P, SAA1, SAA2, SCARB1, SCARF1, SCGB2A1, SCGB3A2, SCN3B, SCNN1A, SCT, SDHA, SELE, SELENOP, SELP, SERPINA1, SERPINA3, SERPINA5, SERPINB2, SERPINB5, SERPINB9, SERPINC1, SERPINE1, SESN1, SFN, SFTPA2, SFTPB, SFTPC, SFTPD, SHBG, SI, SIM2, SIRT1, SLC10A1, SLC11A1, SLC12A4, SLC15A1, SLC16A3, SLC19A1, SLC19A2, SLC19A3, SLC1A2, SLC1A3, SLC20A1, SLC22A1, SLC22A10, SLC22A6, SLC22A7, SLC22A9, SLC25A1, SLC25A3, SLC28A1, SLC2A4, SLC34A2, SLC39A1, SLC3A2, SLC46A1, SLC47A1, SLC5A5, SLC5A6, SLC6A3, SLC6A4, SLC7A1, SLC9A2, SLC9A3, SLCO1B1, SLCO1B3, SLPI, SMAD3, SMAD7, SMARCA1, SMARCA4, SNAI1, SNAI2, SNCA, SNCG, SOCS1, SOD1, SOD2, SOD3, SOST, SOX14, SOX18, SOX2, SOX3, SOX6, SOX9, SP1, SP100, SP3, SPARC, SPI1, SPIB, SPINK1, SPN, SPP1, SPRR1B, SPTA1, SRC, SREBF1, SREBF2, SRF, SRSF2, SRY, SSTR2, ST6GALNAC4, ST8SIA1, STAR, STAT1, STAT2, STAT3, STAT4, STAT5B, STMN1, STMN2, SUB1, SUGT1, SULT1A1, SULT1A3, SULT2A1, SURF1, SYN1, TAC1, TAF7, TAL1, TALDO1, TAP1, TARBP2, TBP, TBX2, TBX21, TBXA2R, TBXAS1, TCF7, TCF7L2, TCN2, TEAD1, TEK, TERF2, TERT, TF, TFAM, TFAP2A, TFAP2C, TFF1, TFF2, TFF3, TFPI2, TFRC, TG, TGFA, TGFB1, TGFB2, TGFBR1, TGFBR2, TGIF1, TGM1, TGM3, TGM4, TH, THBD, THBS1, THPO, TICAM1, TIMP1, TK1, TLN1, TLR10, TLR2, TLR3, TLR4, TLR9, TLX2, TM7SF2, TMPRSS3, TNC, TNF, TNFAIP3, TNFAIP6, TNFRSF10A, TNFRSF10B, TNFRSF10C, TNFRSF1B, TNFSF10, TNFSF11, TNFSF13B, TNFSF14, TNFSF9, TOMM20, TOMM34, TOP1, TOP2A, TOP2B, TOP3A, TP53, TP53BP1, TP53INP1, TP63, TP73, TPI1, TPT1, TRA, TRAF3IP2, TRH, TRIM22, TRIM25, TSC22D3, TSHB, TTR, TWIST1, TXN, TXNIP, TYMP, TYR, TYRP1, UBE2B, UCN, UCP2, UGDH, UGT1A1, UGT1A10, UGT2B7, UGT8, UHMK1, ULBP1, UNG, UPK1B, UPK2, UTRN, VAMP2, VCAM1, VCAN, VDR, VEGFA, VHL, VIM, VIP, VIPR1, VLDLR, VPS53, VSNL1, VWF, WARS1, WAS, WEE1, WNT4, WT1, XBP1, XCL1, XDH, YBX1, YWHAE, ZBTB16, ZC3H12A, ZEB1, ZMYND10, ZNF106, ZNF202, ZNF267, ZNF268
Column: 12918_2017_419_MOESM2_ESM.txt--gene

Paper: PMC5369021
